Gene lists read by software from the paper's tables and supplementary files (Rummagene). Names were converted to human gene symbols, whatever the organism studied; row order is not kept.

Genes (232): A1BG, A2M, ACTB, ADIPOQ, AFM, AGT, AHSG, ALB, AMBP, ANPEP, APCS, APMAP, APOA1, APOA2, APOA4, APOB, APOC1, APOC2, APOC3, APOC4, APOD, APOE, APOF, APOH, APOL1, APOM, ATRN, AZGP1, B2M, BCHE, BTD, C1QA, C1QB, C1QC, C1R, C1RL, C1S, C1orf56, C2, C3, C4A, C4B, C4BPA, C4BPB, C5, C6, C7, C8A, C8B, C8G, C9, CA1, CD14, CD44, CD5L, CDH13, CDH5, CETP, CFB, CFD, CFH, CFHR1, CFHR2, CFHR3, CFHR4, CFHR5, CFI, CFL1, CFP, CHL1, CLEC3B, CLU, CNDP1, COL6A3, COLEC11, COMP, CORO1A, CP, CPB2, CPN1, CPN2, CRISP3, CRP, CRTAC1, CST3, DBH, DEFA1, ECM1, EFEMP1, ELANE, F10, F11, F12, F13A1, F13B, F2, F5, F9, FBLN1, FCGBP, FCGR3A, FCN2, FCN3, FETUB, FGA, FGB, FGG, FLNA, FN1, GALE, GC, GGH, GP1BA, GP5, GPLD1, GPX3, GSN, HABP2, HBA1, HBB, HBD, HBG1, HFE, HGFAC, HP, HPR, HPX, HRG, HSPA5, HSPG2, ICAM2, ICOSLG, IGF1, IGF2, IGFALS, IGFBP3, IGLL1, IGLL5, ITIH1, ITIH2, ITIH3, ITIH4, JCHAIN, KLKB1, KNG1, KRT1, KRT86, LAMP2, LBP, LCAT, LCP1, LDHA, LGALS3BP, LILRA3, LOC102723407, LOC102724971, LPA, LRG1, LTF, LUM, LYVE1, LYZ, MASP1, MASP2, MBL2, MMP2, MMP9, MMRN1, MST1, NCAM1, ORM1, ORM2, PCOLCE, PCYOX1, PEPD, PF4, PF4V1, PFN1, PGLYRP2, PI16, PIGR, PLA2G7, PLG, PLTP, PON1, PPBP, PPIA, PRDX2, PRG4, PROC, PROCR, PROS1, PROZ, PTGDS, PZP, QSOX1, RBP4, S100A8, S100A9, SAA1, SAA4, SELENOP, SELL, SERPINA1, SERPINA10, SERPINA3, SERPINA4, SERPINA5, SERPINA6, SERPINA7, SERPINC1, SERPIND1, SERPINF1, SERPINF2, SERPING1, SHBG, SPARC, SPP2, SRGN, TAGLN2, TF, TFRC, TGFBI, THBS1, THBS4, TMSB4X, TNXB, TTR, VASN, VNN1, VTN, VWF
Column: 41598_2024_54534_MOESM2_ESM.xlsx-Protein_levels-Unnamed_2; 41598_2024_54534_MOESM2_ESM.xlsx-Protein_analysis-Unnamed_7; 41598_2024_54534_MOESM2_ESM.xlsx-Protein_analysis-Unnamed_67; 41598_2024_54534_MOESM2_ESM.xlsx-Protein_CoV_in_QC-Unnamed_6

Genes (244): A1BG, A2M, ACTB, ADIPOQ, AFM, AGT, AHSG, ALB, ALDOA, ALDOB, AMBP, APCS, APMAP, APOA1, APOA2, APOA4, APOB, APOC1, APOC2, APOC3, APOC4, APOD, APOE, APOF, APOH, APOL1, APOM, ATRN, AZGP1, B2M, BCHE, BTD, C1QA, C1QB, C1QC, C1R, C1RL, C1S, C1orf56, C2, C3, C4A, C4B, C4BPA, C4BPB, C5, C6, C7, C8A, C8B, C8G, C9, CA1, CAMP, CAP1, CD14, CD44, CD5L, CDH13, CDH5, CETP, CFB, CFD, CFH, CFHR1, CFHR2, CFHR3, CFHR4, CFHR5, CFI, CFL1, CFP, CHL1, CLEC3B, CLU, CNDP1, COL6A3, COLEC11, COMP, CORO1A, CP, CPB2, CPN1, CPN2, CRISP3, CRP, CRTAC1, CST3, CTBS, DBH, ECM1, EFEMP1, ELANE, ERN1, F10, F11, F12, F13B, F2, F5, F9, FBLN1, FCGBP, FCGR3A, FCN2, FCN3, FETUB, FGA, FGB, FGG, FLNA, FN1, GC, GGH, GP1BA, GP5, GPLD1, GPX3, GSN, H4C1, HABP2, HBA1, HBB, HBD, HGFAC, HP, HPR, HPX, HRG, HSPA5, HSPD1, HSPG2, ICAM2, ICOSLG, IGF1, IGF2, IGFALS, IGFBP3, IGLL1, IGLL5, ITIH1, ITIH2, ITIH3, ITIH4, JCHAIN, KLKB1, KNG1, KRT1, KRT10, KRT2, KRT9, LAMP2, LBP, LCAT, LCN2, LCP1, LDHB, LGALS3BP, LILRA3, LOC102723407, LOC102724971, LPA, LRG1, LTF, LUM, LYVE1, LYZ, MASP1, MASP2, MBL2, MMP2, MMRN1, MST1, NCAM1, ORM1, ORM2, PARVB, PCYOX1, PDLIM1, PEPD, PF4, PF4V1, PFN1, PGLYRP2, PI16, PIGR, PLG, PLGLB2, PLTP, PON1, PON3, PPBP, PPIA, PRDX2, PRG4, PROC, PROS1, PROZ, PRSS3, PSAP, PTGDS, PZP, QSOX1, RBP4, S100A6, S100A8, S100A9, SAA1, SAA2, SAA4, SELENOP, SELL, SERPINA1, SERPINA10, SERPINA3, SERPINA4, SERPINA5, SERPINA6, SERPINA7, SERPINC1, SERPIND1, SERPINF1, SERPINF2, SERPING1, SH3BGRL3, SHBG, SPP2, SRGN, TAGLN2, TF, TFRC, TGFBI, THBS1, THBS4, TLN1, TMSB4X, TNXB, TPM4, TTR, VASN, VASP, VNN1, VTN, VWF
Column: 41598_2024_54534_MOESM3_ESM.xlsx-Peptide_levels-Unnamed_1

Paper: PMC10891133
